Paper: PMC13593359
Source: Rummagene, which extracts columns of genes from supplementary tables. Genes are given as human symbols even where the study used another organism, and not in the table's order.

Column: NIHMS2203784-supplement-SI.pdf-3-Unnamed_2
Genes (8): C12orf57 C2 C3 C4A C5 C6 C7 C9
